Gene lists read by software from the paper's tables and supplementary files (Rummagene). Names were converted to human gene symbols, whatever the organism studied; row order is not kept.

Genes (67): AADAC, ABCA1, ABLIM3, ADAM19, ALOX5AP, AMIGO2, ARSI, BMF, C5orf46, COL1A1, COL5A1, CRLF1, CYTH1, DACT1, DNM3, ECE1, EEPD1, EGR2, EPHB2, FOXS1, FSTL3, GRPR, HTR1D, ITGB6, KCNH5, KLF12, KLF7, KLRC1, KPNA7, LDLRAD4, LEFTY1, LFNG, LIMS1, LMO1, LRIG3, LRRC32, LTBP2, MAF, MAFB, MAP3K2, MDFI, NKAIN4, NXPH4, P2RY2, PDGFA, PGM2L1, PLEK2, PMEPA1, PRDM1, PRSS8, RTKN2, SAMD11, SGCA, SIK1, SIM2, SKIL, SPINK1, SPOCK1, SPSB1, SSC5D, SUCNR1, TGFBI, TRIM55, TUBA4A, ULK1, WHRN, ZNF365
Column: HEP4-6-1157-s002.docx-1-Supplementary_Table_S2_List_of_genes_differentially_expressed_in_SNU-449
Caption: Supplementary Material  Click here for additional data file

Genes (329): A1CF, AADAT, ABAT, ABCC2, ACP2, ACTN1, ADA2, ADAM12, ADH4, AFAP1, AGFG2, AGT, AHSG, AIDA, AKAP6, AKR1A1, AKR1B1, ALDH3A1, ALDH6A1, AMIGO2, AMT, ANXA4, AP1AR, APOC2, APOE, ARHGAP23, ARHGAP29, ARID3A, ARL3, ARL6IP5, ASAP1, ASGR1, ASGR2, ASNS, ASS1, ATP1B1, AXL, BAIAP2L2, BASP1, BCAM, BCAR3, BEX2, C1S, C2orf72, C5, CAPN2, CAT, CCN1, CCNE2, CCR2, CD44, CD47, CDA, CDCA2, CDHR2, CEACAM8, CEBPA, CEBPG, CEP170, CEP55, CERT1, CFHR2, CHPT1, CITED2, CLN8, CMTM4, CNN1, COL6A3, CORO1A, CPA4, CPB2, CREB3L3, CTDSP1, CX3CL1, CXADR, CYFIP2, CYP19A1, CYP27A1, CYP51A1, DAXX, DCBLD2, DEGS1, DENND1B, DGCR8, DHCR24, DHCR7, DHRS3, DPEP1, DSP, DUSP6, DUSP9, DYNLT2, ECI1, EFNA1, EMP3, ERBIN, ESPN, ETNK1, ETV4, F7, FADS1, FAM8A1, FCER2, FGB, FGFR3, FGFR4, FGG, FHL1, FKBP10, FLNA, FOXA1, FRMD6, FSTL1, FUT7, FXYD5, FZD2, FZD4, FZD6, G6PD, GAMT, GCH1, GCM1, GDI1, GJB1, GLDC, GLYATL1, GMCL1, GNG11, GPAM, GPC3, GPR176, GPX2, GRB7, GREM1, GRTP1, HAPSTR1, HCLS1, HGD, HIF1A, HMGCS1, HPD, HSD17B11, HSD17B7, HSP90B1, HSPB2, IDH1, IFI27L2, IGDCC3, IGFBP7, IL12RB1, IQGAP2, ITIH2, ITPKC, KCNK1, KIFBP, KLHDC2, L3HYPDH, LASP1, LEAP2, LGALS1, LITAF, LMNA, LOXL2, LRRC1, LTBP2, MAL2, MANBA, MAP7D1, MAP7D3, MARVELD2, MBL2, MDK, MET, MGST2, MKNK2, MMD, MOSPD1, MPST, MRPS31, MSN, MSRB1, MTUS1, MVD, MYL1, MYLK, MYO5C, MYOF, NAB1, NADK2, NCK2, NDRG2, NDUFAB1, NEK7, NF2, NFIB, NFKBIZ, NFXL1, NIBAN1, NIPSNAP1, NKX2-8, NNMT, NOMO3, NOTCH4, NRIP3, NRSN1, OAF, OAT, ODAM, OGFRL1, OPTN, ORMDL3, P3H4, P4HB, PAH, PCSK6, PDIA5, PDLIM7, PDXDC1, PECR, PFKP, PFN2, PICALM, PIGF, PITRM1, PLA2G2A, PLEC, PLK2, PLPP3, POLR1D, PPME1, PROC, PROS1, PSMD10, PSRC1, PTP4A1, PTPN1, PTPRU, PYGB, QPRT, RAB17, RAB18, RAB26, RAB33B, RAB43, REEP6, RHOU, RPN2, RPS6KA3, RRAS, RRAS2, RTKN, S100A6, S100G, SALL4, SARDH, SC5D, SCD, SELENOS, SEMA4G, SERPINA1, SERPINA6, SERPINF1, SERPINF2, SFN, SH3D19, SINHCAF, SLC11A2, SLC25A33, SLC2A2, SLC2A3, SLC39A14, SLC39A4, SLC9A6, SLITRK6, SMARCA1, SOWAHC, SPANXB1, SPIN1, SPRY1, SSBP1, SSUH2, ST6GALNAC2, STARD10, TARP, TCEAL9, TCP11, TEK, TF, TFE3, TGFB2, TMEFF1, TMEM126B, TMEM129, TMEM135, TMEM14C, TMEM158, TMEM98, TMTC4, TOX2, TP53INP2, TRIM24, TRIM43, TSEN15, TST, TTC39B, TUBB2A, UBASH3B, UBC, UGT1A1, UGT2B10, UGT2B4, UHMK1, ULBP1, VAMP8, VIL1, VIM, VOPP1, VTN, VWCE, WDHD1, WDR26, WWP1, XBP1, YIPF3, ZDHHC11, ZFP90, ZFPM2, ZNF626, ZNF93
Column: HEP4-6-1157-s002.docx-2-Supplementary_Table_S4_List_of_genes_differentially_expressed_between_FOXS1-positive_and_-negative_HCC_cell_lines
Caption: Supplementary Material  Click here for additional data file

Genes (161): ADAM17, AIDA, AK2, AMMECR1L, ANKRD13C, ANKRD44, ANXA7, ARL8B, ASPH, ATP6V1A, ATP6V1E2, AXIN2, B4GALT4, BCAP29, BRCC3, BTG3, C12orf76, C19orf33, C1GALT1, C5orf15, CAB39, CDC23, CEP19, CFL2, CIDEC, CLDN1, COMMD10, CRYZ, CTNNB1, CUTC, DDAH1, DERL1, DNAJA3, DUS2, EFCAB14, EIF2A, EIF2S1, EMC10, ENTPD4, ERLIN1, ERLIN2, ETF1, ETV1, FAM135A, FBXO33, FECH, FOXS1, FZD5, GCNT3, GGACT, GMPR2, GNA13, GPD1L, HACD1, HAUS6, HDAC1, HINT3, HNRNPH2, HNRNPR, HS2ST1, ID2, IFI44, IKBIP, IL1RAP, IPPK, ITGA6, JDP2, KDELR2, KLF13, KLHL2, LAP3, LMBR1, LNPK, LOXL2, MAP2K1, MAP3K20, MAPRE1, MBD1, MCTS1, MFAP3, MLX, MMS22L, MPP2, MRPL19, MRPL22, MSANTD3, MTMR2, NAP1L4, NAPG, NARF, NECTIN2, NPTN, NRAS, NUP35, NUP98, OSBPL5, PDCD6IP, PDPK1, PGM2L1, PHTF2, PLPBP, PMM2, PPAT, PPIF, PPP2R1B, PPP2R3C, PRRC2C, PTGFRN, PTH2R, RAB8B, RAP1B, RAP1GDS1, RASSF1, RB1, RBSN, RDH11, RDX, RELL1, RNF14, RP2, RPAP3, RPL37, RTCA, SCML1, SEC24A, SFXN4, SGTB, SLC25A13, SLC25A44, SLC31A1, SLC39A14, SMIM13, SNRPC, SPTB, STBD1, STEEP1, SUV39H2, SWAP70, SYPL1, TAF11, TBC1D16, TBC1D2, TCF7, TEX15, THBD, THRA, TMEM248, TMEM64, TMTC3, TSPYL1, TTC27, UBE2O, UBE2V1, UBLCP1, UMPS, WDR82, YWHAG, ZBTB9, ZCCHC2, ZFTRAF1, ZNF334
Column: HEP4-6-1157-s002.docx-3-Supplementary_Table_S5_Gene_expression_signature_of_endogenous_FOXS1_silencing_in_SNU-449_cells
Caption: Supplementary Material  Click here for additional data file

Paper: PMC9035581
